Source: Rummagene, which extracts columns of genes from supplementary tables. Genes are given as human symbols even where the study used another organism, and not in the table's order.

Genes (14): GART MTHFD1L ALDH1L2 MTHFD2L TYMS DHFR SHMT2 MTHFD1 SHMT1 PAICS ATIC ALDH1L1 MTHFD2 ADSL
Column: v319.xml-Table_1-Gene_name

Paper: PMC10380793
